Gene lists read by software from the paper's tables and supplementary files (Rummagene). Names were converted to human gene symbols, whatever the organism studied; row order is not kept.

Genes (1368): A1BG A2M AAK1 AARS1 AASDHPPT ABCE1 ABHD14A ABHD5 ABLIM3 ABR ACAP1 ACAP2 ACO2 ACP5 ACSL5 ACSS2 ACTN1 ACTN4 ACTR1A ACVR1 ADA ADA2 ADAM10 ADAM19 ADAM8 ADAM9 ADAMTS1 ADCY7 ADCY9 ADGRL2 ADGRL3 ADH5 ADK ADRM1 ADSS2 AEBP1 AGA AGL AGRN AGTRAP AHCY AHCYL1 AHSG AIFM1 AIMP2 AK9 AKAP11 AKAP9 AKR1A1 AKTIP ALAD ALDH3A2 ALDOA ALDOC ALG2 ANAPC7 ANK3 ANKH ANKRD13A ANKRD49 ANKRD6 ANPEP ANTXR2 ANXA1 ANXA11 ANXA4 ANXA5 ANXA6 ANXA7 AOAH AP1G2 AP2B1 AP2M1 APAF1 APEH APLP2 APOA2 APOA4 APOB APOBEC3C APOBEC3F APOC1 APRT ARF4 ARFIP1 ARHGDIA ARHGDIB ARL8B ARNT ARPC1B ARPC2 ARPC4 ARRDC3 ASCC3 ASNS ASXL2 ATG16L1 ATIC ATP11B ATP11C ATP13A2 ATP13A3 ATP1A1 ATP2B4 ATP2C1 ATP5F1A ATP5F1B ATP5F1E ATP5ME ATP6AP2 ATP6V0C ATP6V0D2 ATP6V1A ATP6V1C1 ATP6V1H ATP7A ATP8A1 ATP8B4 ATPAF1 AURKA AZI2 B2M B3GAT3 B3GNT2 B3GNT7 B4GALT1 B4GALT3 BAG3 BAIAP3 BAZ1B BDH2 BIRC6 BLTP1 BLTP2 BLVRA BMP2K BNC1 BNIP5 BROX BSDC1 BSG BST2 BTLA BZW1 C1QL3 C21orf91 C4A CACYBP CAD CADM1 CALCOCO2 CALHM2 CALR CANT1 CANX CAP1 CAPN1 CAPNS1 CAPZB CARM1 CARNMT1 CARS1 CAT CBS CBX7 CC2D1A CCDC134 CCDC57 CCDC6 CCL2 CCL22 CCL3 CCL5 CCNDBP1 CCPG1 CCR10 CCR7 CCT2 CCT3 CCT4 CCT5 CCT7 CCT8 CD151 CD2 CD22 CD247 CD300A CD37 CD38 CD3D CD3E CD3G CD4 CD44 CD48 CD5 CD53 CD55 CD58 CD6 CD69 CD70 CD74 CD86 CD8A CD96 CD99 CD99L2 CDC42 CDC42SE1 CDC50A CDH2 CDKAL1 CDS2 CDV3 CEMIP2 CENPI CEP131 CEP162 CEP295 CEP55 CERK CFH CFL1 CGAS CHMP2A CHMP5 CHORDC1 CHP1 CHST11 CHST14 CHSY1 CIAO1 CIB1 CISH CKAP4 CKAP5 CLCN3 CLCN4 CLCN7 CLDND1 CLEC16A CLIC1 CLINT1 CLN5 CLSTN1 CLSTN3 CLTC CLU CMIP CMTM6 CNDP2 CNNM3 CNNM4 CNTN6 CNTNAP4 COCH COL4A3 COL4A6 COL9A1 COLGALT1 COPB2 COPE COPZ1 CORO1A CORO7 COX7C CP CPD CPLANE1 CPM CPNE1 CPNE3 CPQ CR2 CREG1 CRIP1 CRISPLD1 CRK CRLF3 CRYL1 CRYZ CSF1 CSF2RB CTDSP2 CTLA4 CTSA CTSB CTSC CTSD CTSF CTSH CTSS CTSW CTSZ CUL5 CUL9 CUTA CXCL10 CXCR4 CYB561A3 CYCS DAG1 DCD DCHS1 DCXR DDX1 DDX18 DENND2B DENND3 DGCR2 DHRS7B DHRS7C DICER1 DIPK2A DLD DNAAF1 DNAJA1 DNAJB11 DNAJB2 DNAJC13 DNAJC5 DNAJC7 DNASE2 DNHD1 DNM1L DNM2 DOCK2 DPP3 DPP4 DPP8 DPYSL2 DSG1 DSG2 DTX3L DYNC1H1 DYNLL1 DYNLL2 ECE1 ECH1 EDF1 EEF1A2 EEF1G EEF2 EFCAB14 EFR3A EHD1 EHD4 EIF2S1 EIF2S2 EIF3I EIF4B EIF4EBP2 ELFN2 ELOB ELP1 EMC1 EMC7 ENG ENO1 ENPP4 ENTPD4 EP400 EPG5 EPHA3 EPRS1 EPS15 EPS15L1 ERAP1 ERLIN2 ERMP1 ERN1 ERO1A ERP29 ERP44 ETF1 EXOC2 EZR F2R FADS2 FAH FAM114A2 FAM234A FAM234B FASN FAT4 FAU FBXO3 FCER2 FCGBP FCHO1 FDPS FERMT3 FGF6 FGFR4 FH FIS1 FKBP4 FLII FLNA FLNB FLOT1 FLOT2 FLT4 FLVCR1 FN1 FRS3 FRYL FSCN1 FTH1 FTL FUCA2 FURIN FUT8 FYN FZD6 GAA GABARAP GABARAPL2 GALNS GALNT10 GALNT3 GANAB GAPDH GART GBA1 GBP1 GBP2 GBP5 GCN1 GCSAM GDI1 GDI2 GFUS GGH GGPS1 GGT7 GIMAP1 GIMAP5 GIMAP6 GLA GLB1 GLG1 GLRX GLT8D1 GLTP GM2A GMDS GMFB GMFG GMPS GNA13 GNAI2 GNAS GNB1 GNB2 GNLY GNPAT GNPTAB GNPTG GNS GOLGA5 GOLGA7 GORASP2 GOT1 GPAA1 GPATCH3 GPI GPN1 GPR15 GPR171 GPR183 GPR33 GPR68 GPX4 GRAP2 GRB2 GRIP1 GRK2 GSDMD GSR GSS GSTCD GSTP1 GYG1 GZMA GZMB GZMK GZMM H6PD HAGH HARS1 HAUS1 HAVCR2 HEATR1 HECTD1 HEG1 HERC1 HERC2 HERC5 HEXA HEXB HFE HGS HINT1 HIVEP3 HLA-A HLA-B HLA-C HLA-DMA HLA-DMB HLA-DPA1 HLA-DPB1 HLA-DQA1 HLA-DQA2 HLA-DQB1 HLA-DQB2 HLA-DRA HLA-DRB1 HLA-DRB3 HLA-E HLA-F HLA-G HM13 HMGN2 HPCAL1 HPRT1 HS2ST1 HSD17B4 HSD17B8 HSP90AA1 HSP90B1 HSPA13 HSPA2 HSPA5 HSPA8 HSPA9 HSPB1 HSPD1 HSPE1 HSPH1 HTN3 HVCN1 HYCC1 HYOU1 HYPK ICAM1 ICAM2 ICAM3 IFI16 IFI30 IFI35 IFITM2 IFNAR2 IFNG IFNGR1 IGF1 IGF2R IGFBP3 IGL IGSF8 IKBKE IL10RA IL10RB IL17RB IL17RC IL18R1 IL21R IL27RA IL2RA IL2RB IL2RG IL32 IL3RA IL4R IL5 IL6ST IL7R ILDR1 IMPA1 IMPDH2 INF2 INMT IQGAP1 IRGQ IST1 ITCH ITGA2 ITGA4 ITGAL ITGAM ITGAX ITGB2 ITM2C ITPA ITPR1 ITPR3 IVNS1ABP JAK1 JAK3 JTB KARS1 KATNA1 KATNAL1 KBTBD2 KCNH8 KCNN4 KCNT2 KEAP1 KIDINS220 KIF5B KLHDC8B KRAS KTN1 KYAT3 L1CAM LAG3 LAMA3 LAMP1 LAMP3 LAMTOR1 LAMTOR3 LAMTOR4 LANCL1 LAP3 LAPTM4B LAPTM5 LASP1 LAX1 LCP1 LCP2 LDHA LDHB LDLR LEPROT LGALS3BP LGALS8 LGALS9 LGMN LIF LIFR LILRB2 LILRB3 LINGO4 LITAF LMAN1 LMAN2 LMBRD1 LNPEP LRG1 LRIG1 LRIG2 LRP1 LRP10 LRP12 LRP8 LRRC57 LRRC59 LRRC8C LRRFIP1 LRRN3 LRSAM1 LSP1 LSS LTA LTB LTBR LY6E LY75 LY9 LYN LYPLA2 M6PR MAD1L1 MADD MAGEA3 MAL MALRD1 MAN1A1 MAN1C1 MAN2A1 MAN2A2 MAN2B1 MAN2B2 MANBA MANF MAP2K1 MAPK1 MAPK3 MAPKAPK2 MAPKAPK3 MCF2 MCL1 MCM7 MDH1 ME2 MEFV MEGF9 METAP1 METTL24 MFF MFGE8 MFNG MGA MGAT1 MGAT3 MIB1 MICA MIF MITD1 MIX23 MLLT10 MMP25 MPP1 MPRIP MPST MRC2 MRPS15 MS4A1 MSN MTHFD1 MTHFR MTHFSD MTMR12 MTMR3 MTMR4 MVP MX1 MYBL1 MYDGF MYH9 MYL6 MYO9B MYZAP N4BP2L2 NAGLU NAP1L1 NAPA NAPG NAXE NBR1 NCALD NCF2 NCOA4 NCOA6 NCOA7 NCOR2 NCSTN NDC80 NDFIP1 NDFIP2 NDNF NDRG1 NDUFAF6 NECTIN3 NEDD4L NEDD8 NEK9 NETO2 NEU1 NFATC1 NFATC2 NFATC3 NGLY1 NHERF1 NHLRC3 NIBAN1 NID1 NIT2 NME2 NOB1 NOS1AP NOTCH1 NOTCH2 NPC1 NPC2 NPLOC4 NR2C2 NR3C2 NRBF2 NRCAM NRP2 NRROS NSDHL NSF NTMT1 NTRK2 NUBP2 NUCB1 NUCB2 NUDC NUDCD2 NUP210 NUP58 NUTF2 NXPE3 OAS2 OGFR OLA1 OPTN OR1D2 OSBPL3 OSM OSTF1 OSTM1 OXSR1 P2RX4 P2RY10 P2RY8 P4HB PA2G4 PABPC1 PAG1 PAICS PAK2 PALM2AKAP2 PARP10 PARP14 PARP4 PARP9 PBDC1 PCBD1 PCBP1 PCBP2 PCDH8 PCLO PCM1 PCNA PCNX1 PCSK7 PCYOX1L PDCD5 PDCD6IP PDHB PDIA3 PDIA4 PDIA6 PDLIM1 PDXDC1 PEBP1 PECR PEX11B PEX14 PFAS PFKL PFKM PFKP PFN1 PGAM1 PGK1 PGP PHB1 PHGDH PHLDA1 PI4K2A PI4K2B PIAS3 PIBF1 PIEZO1 PIK3CD PIKFYVE PIN1 PIP4P2 PITPNA PJA2 PKM PLA2G15 PLA2G2E PLCG1 PLCL2 PLCXD1 PLD1 PLD3 PLEK PLEKHO1 PLIN2 PLOD1 PLOD3 PLSCR3 PLXNB2 PLXNC1 PMAIP1 PNMA5 PNPLA8 POMGNT1 PON2 POR PPA1 PPIA PPIB PPID PPIH PPIL1 PPIL3 PPP1R15A PPP2CA PPP2R1A PPP2R2A PPP3CB PPP5C PPP6R1 PPT1 PRDM2 PRDX1 PRDX2 PRDX3 PREP PREX1 PRF1 PRKCQ PRKCSH PRKX PRNP PRRC2C PRRT3 PRXL2A PSAP PSAT1 PSEN1 PSMA2 PSMA3 PSMA5 PSMA6 PSMA7 PSMB2 PSMB7 PSMB8 PSMC3 PSMC5 PSMC6 PSMD1 PSMD14 PSMD2 PSMD3 PSMD7 PSMD8 PSME1 PSME2 PTCHD3 PTCHD4 PTER PTGER4 PTPN23 PTPRA PTPRC PTPRCAP PTPRJ PUF60 PVRIG PXK PXN QSOX1 RAB11FIP1 RAB14 RAB18 RAB21 RAB22A RAB2A RAB33A RAB3GAP1 RAB4A RAB4B RAB5A RAB5B RAB5C RAB7A RAB9A RABL6 RAD23A RALA RAPGEF1 RAPGEF4 RASA1 RASGRF1 RASSF3 RAVER1 RB1CC1 RBM44 RBX1 RCSD1 RDH10 RDH11 REEP5 REL RETREG2 RGS19 RHBDF2 RHEB RHOG RIMS1 RINT1 RIPK1 RNASE6 RNASET2 RNF13 RNF149 RNF167 RNF19A RNF213 RP2 RPA1 RPL13 RPL14 RPL15 RPL18A RPL19 RPL23 RPL26 RPL28 RPL3 RPL30 RPL34 RPL8 RPN1 RPN2 RPS10 RPS11 RPS13 RPS15 RPS15A RPS18 RPS2 RPS25 RPS27A RPS29 RPS3 RPS4X RPS5 RPS6KA1 RPS6KA3 RPS7 RRAS RRAS2 RTCB RTL5 RTL9 RTRAF RUVBL1 RUVBL2 RXYLT1 RYR3 S100A10 S100A11 S100A4 S100A8 SARNP SBSN SCAF8 SCAMP2 SCAMP3 SCARB2 SCFD1 SCPEP1 SCYL1 SCYL2 SDCBP SDF2L1 SDF4 SDK2 SEC16A SEC22A SEC23B SEC23IP SEC24C SEC63 SEMA4D SEMA7A SERINC1 SERINC3 SERPINB1 SERPINB6 SERPINB9 SERPINE1 SERPINI1 SETD2 SFI1 SFXN1 SGSM2 SH2D1A SH2D1B SH2D3C SH3BGRL3 SH3BP1 SHC1 SHC4 SHPRH SIDT1 SIGIRR SIK3 SIL1 SLAMF6 SLAMF7 SLC12A2 SLC12A8 SLC15A4 SLC16A3 SLC19A1 SLC1A5 SLC20A1 SLC20A2 SLC25A46 SLC26A4 SLC29A2 SLC2A1 SLC2A3 SLC2A7 SLC35B2 SLC38A1 SLC38A10 SLC38A5 SLC39A10 SLC3A2 SLC41A2 SLC43A2 SLC43A3 SLC46A3 SLC48A1 SLC4A7 SLC52A2 SLC5A6 SLC6A6 SLC7A1 SLC7A14 SLC7A6 SLC9A6 SLCO4A1 SLITRK2 SLK SMAD9 SMAGP SMARCD3 SMC1A SMG1 SMPD1 SMU1 SNRPC SNX1 SNX15 SNX17 SORL1 SORT1 SOS1 SPARC SPAST SPATA13 SPATA2L SPC24 SPG21 SPN SPOCK1 SPOCK2 SPP1 SPRY1 SPRY2 SQOR SQSTM1 SREBF1 SRGN SRL SRM SRP14 SRP19 SRP9 SSBP1 SSTR3 ST6GAL1 ST8SIA4 STARD3 STAT1 STAT2 STAT4 STAT5A STING1 STK39 STMN1 STOM STUB1 STX12 STX16 STX3 STX6 STX7 SUSD3 SYNGR2 SYT11 TAGLN2 TALDO1 TAP1 TAPBP TAX1BP1 TBC1D25 TBCD TBR1 TCIRG1 TCP1 TCP11L1 TECPR1 TECPR2 TES TESC TF TFG TFRC TGFB1 TGFBR2 TGFBR3 THBS4 THEMIS THY1 TIE1 TJAP1 TLN1 TM7SF3 TM9SF1 TM9SF2 TM9SF4 TMC8 TMED10 TMED5 TMEM123 TMEM131 TMEM140 TMEM168 TMEM181 TMEM200A TMEM222 TMEM59 TMEM63C TMF1 TMPO TMPRSS12 TMSB4X TMX3 TNF TNFAIP3 TNFRSF10B TNFRSF1A TNFRSF1B TNFRSF8 TNFSF10 TNIP1 TNPO1 TOLLIP TOM1 TOM1L2 TOMM34 TOR1B TPD52 TPD52L2 TPGS1 TPI1 TPP1 TPT1 TRA TRADD TRAF3 TRAPPC11 TRB TRIM34 TRPM7 TRPV2 TSPAN13 TSPAN31 TTC1 TTLL12 TTN TUBA1B TUBB TWF2 TXLNA TXNL1 TXNRD1 TYK2 TYMP UAP1 UBA1 UBA52 UBAP2L UBASH3A UBE2K UBE2L3 UBIAD1 UBQLN1 UBQLN2 UBQLN4 UBXN4 UCHL1 UCHL3 UFC1 UFD1 UFM1 UGCG UGGT1 UGP2 UNC13D UROD USP38 USP8 UXS1 VANGL1 VAPB VARS1 VAT1 VAV1 VCAM1 VCP VDAC1 VGLL2 VIRMA VLDLR VPS13A VPS13C VPS16 VPS18 VPS26A VPS26B VPS29 VPS33A VPS33B VPS36 VPS37A VPS45 VPS4B VSIG4 VSIR VTI1B WARS1 WASHC1 WASHC4 WBP2 WDR1 WDR70 WDR77 WDR82 WIZ WWP1 WWP2 XIRP2 XPO6 XPR1 XYLT1 XYLT2 YBX1 YWHAB YWHAE YWHAG YWHAH YWHAQ YWHAZ ZC3H15 ZC3HAV1 ZCCHC2 ZCWPW2 ZDHHC5 ZDHHC8 ZMPSTE24 ZMYM2 ZMYND15 ZNF195 ZNF318 ZNF407 ZNF416 ZNF536 ZNF655 ZNF77 ZNF827 ZZEF1
Column: mmc7.xlsx-HLA-II_TIL1-Gene_names
Caption: Supplementary Table 7

Genes (1384): AADAT ABCA2 ABCB6 ABCC1 ABCE1 ABHD14A ABHD17A ABHD17B ABI1 ABRACL ACAA2 ACADM ACADVL ACAP1 ACLY ACOX1 ACP2 ACP5 ACSL3 ACTN1 ACTN4 ACTR2 ACTR3 ADA ADAM10 ADAM19 ADAM8 ADAM9 ADCY7 ADGRG1 ADGRG2 ADISSP AGA AGAP1 AGL AGPS AHCYL1 AIFM2 AIMP2 AK4 AKAP11 AKNA ALCAM ALDOA ALG11 ALOX15B ALYREF AMIGO2 ANKIB1 ANKRD13A ANKRD13D ANKRD17 ANKRD6 ANXA10 ANXA11 ANXA5 ANXA6 AOAH AP1AR AP2A2 AP2B1 AP2M1 APEH APLP2 APOA1 APOB APOC1 APOL2 APOL4 APP APRT ARF4 ARF6 ARHGAP1 ARHGAP45 ARHGEF1 ARHGEF6 ARID5A ARL17A ARL6IP1 ARL6IP5 ARL8B ARNT ARPC1A ARPC1B ARPC2 ARPC4 ARRDC1 ARRDC3 ARSA ASCC1 ASCC3 ASXL2 ASXL3 ATF6 ATF6B ATG9A ATL2 ATOX1 ATP10D ATP11B ATP13A2 ATP13A3 ATP1A1 ATP1B3 ATP2B4 ATP2C1 ATP5MC3 ATP6AP1 ATP6AP2 ATP6V0C ATP6V0D1 ATP6V1A ATP6V1G1 ATP6V1H ATP8A1 ATP8B2 ATP8B4 ATP9B ATRN ATXN2L AURKA AVPI1 B2M B3GAT3 B3GNT2 B4GALT1 BABAM2 BAG1 BAG3 BCAM BCAP29 BCAT1 BCR BDH2 BIN1 BIRC6 BLOC1S1 BLTP1 BMPR2 BPGM BRAP BST2 BTN2A2 BTN3A1 BUB3 C11orf24 C16orf54 C19orf53 C1QBP C4orf17 CAB39 CACYBP CAD CALCOCO1 CALCOCO2 CALML5 CALR CALU CAMSAP2 CANX CAPG CAPN1 CAPN2 CAPN9 CAPNS1 CAPZA1 CARHSP1 CAT CBL CBLB CC2D1A CC2D1B CCDC124 CCDC134 CCDC28B CCDC88B CCDC93 CCL3 CCL4L1 CCL5 CCNB1 CCNB2 CCND3 CCNK CCPG1 CCR7 CCS CCT2 CCT4 CCT7 CD101 CD109 CD1B CD2 CD22 CD244 CD247 CD27 CD300C CD37 CD4 CD40LG CD44 CD48 CD5 CD55 CD58 CD6 CD69 CD7 CD70 CD74 CD8A CD93 CD96 CD99 CDC42 CDC42SE1 CDCA5 CDK2 CDSN CDV3 CELSR2 CEMIP2 CEP131 CEP170 CEP250 CEP295 CEP55 CERK CFAP221 CFH CFL1 CGAS CHIC1 CHIC2 CHMP4A CHMP5 CHMP6 CHMP7 CHST11 CHST12 CHTF8 CIP2A CKAP5 CLASP2 CLCN3 CLDND1 CLIC1 CLPTM1 CLSTN1 CLSTN3 CLTB CLTC CNDP2 CNNM4 CNOT11 CNOT9 COCH COG2 COG5 COL9A2 COLGALT1 COMMD3 COPA COPB2 COPE CORO1A COX6C COX7C CPD CPNE1 CPNE3 CPS1 CREG1 CRIPT CRKL CRTAP CSF1 CSK CSNK1D CSPP1 CST7 CTPS1 CTSA CTSB CTSC CTSD CTSH CTSL CTSS CTSW CTSZ CUEDC2 CUL4A CUX1 CXCR4 CYCS CYFIP2 CYLD DAG1 DAGLA DBI DCBLD1 DCD DCHS1 DCSTAMP DDB1 DDRGK1 DDX60L DECR1 DEF6 DENND4C DGCR2 DGKA DHCR24 DHX16 DHX29 DLD DLGAP5 DLST DNAH17 DNAJA1 DNAJC7 DNASE2 DNM2 DOCK2 DOK2 DPM2 DPP3 DPP4 DPP8 DPP9 DSG2 DSP DYNC1LI2 DYNC2H1 DZIP3 E2F6 EBAG9 EBI3 ECE1 EDF1 EEF1B2 EEF2 EFR3A EGFL6 EHBP1L1 EIF2S1 EIF3E EIF3J EIF4A1 EIF4A2 EIF4B EIF4G1 EIF4G2 EIF4H EIF5 ELAPOR1 ELMO1 ELOC ELSPBP1 EML2 ENG ENO1 ENSA EPG5 EPHA2 EPHA3 EPHA4 EPHB6 ERAP1 ERGIC1 ERGIC2 ERMP1 ERN1 ERO1A ERP29 ERP44 ESCO2 ESYT1 ESYT2 ETF1 ETV1 EVL EXTL2 F11R FA2H FADS2 FAF2 FAH FAM107B FAM174C FARSA FASN FAU FCER2 FER1L5 FEZ1 FGFRL1 FH FIS1 FKBP3 FKBP4 FLNA FLNC FLOT1 FLOT2 FN1 FNDC11 FNIP2 FOCAD FRYL FTH1 FTL FUBP1 FURIN FUT8 FXN FXYD5 FYCO1 FYN FZD6 GAB2 GABARAP GABARAPL2 GADD45GIP1 GAK GALK1 GALNT1 GALNT2 GALNT4 GALNT7 GANAB GAPDH GBA1 GBE1 GBF1 GBGT1 GBP2 GBP4 GBP5 GCLC GDE1 GDI2 GFI1 GGA3 GGCT GGT1 GIGYF2 GIMAP4 GIMAP5 GINM1 GJC1 GLA GLB1 GLG1 GLIPR1 GLMP GLT8D1 GM2A GMPS GNA13 GNA15 GNAI2 GNAI3 GNAQ GNAS GNB1 GNB2 GNB4 GNLY GNPAT GNPTAB GOLGA7 GOLGB1 GOLIM4 GORASP2 GOT1 GPANK1 GPR132 GPR15 GPR171 GPR183 GPSM2 GPX4 GRAP2 GRIP1 GRK6 GSR GSTP1 GTPBP2 GTSF1 GYG1 GYPC GZMA GZMB GZMH GZMK H2AC14 HABP4 HAPLN3 HARS1 HCLS1 HDLBP HECTD1 HECTD3 HECW1 HEG1 HERC2 HEXB HGS HIC2 HLA-A HLA-B HLA-C HLA-DMA HLA-DPA1 HLA-DPB1 HLA-DQA1 HLA-DQB1 HLA-DRA HLA-DRB1 HLA-DRB5 HLA-E HLA-G HM13 HMGB2 HMGCR HMGN1 HMOX2 HNRNPF HNRNPH1 HPX HS2ST1 HSD17B2 HSD17B4 HSP90AA1 HSP90B1 HSPA13 HSPA4 HSPA5 HSPA8 HSPA9 HSPD1 HSPH1 HTN3 HUWE1 HVCN1 IARS2 ICAM1 ICAM3 IDI1 IFI30 IFITM2 IFNB1 IFNGR1 IGF1 IGF2R IGFBP4 IGL IGSF8 IL10RA IL13 IL13RA1 IL17RB IL18R1 IL2 IL21R IL26 IL2RA IL2RB IL2RG IL32 IL3RA IMPA1 IMPDH2 INIP IP6K1 IQGAP1 IRAK4 IRGQ IST1 ITCH ITGA1 ITGA2 ITGA3 ITGA4 ITGAL ITGAM ITGB1 ITGB2 ITGB4 ITGB7 ITM2A ITM2B ITM2C ITPA ITPR1 ITPRIPL2 IVNS1ABP JAK1 JAK3 KBTBD7 KCNA3 KCNAB2 KCNE2 KEAP1 KIAA0319L KIAA0753 KIDINS220 KIF13B KIF15 KIF16B KIF5B KLC1 KLHL12 KLHL20 KMT5B KPNA2 KPNA5 KPNA6 KPNB1 KTN1 KYNU L1CAM LAG3 LAMA5 LAMP1 LAMTOR1 LAMTOR3 LAP3 LAPTM5 LARS2 LBR LCK LCP1 LCP2 LDHA LDLR LDLRAD4 LFNG LGALS1 LGALS3 LGALS3BP LGALS8 LGALS9 LGMN LILRB3 LIPA LIPE LMAN1 LMBRD2 LMNB1 LNPEP LONP2 LRCH3 LRIG1 LRIG2 LRP10 LRP11 LRP12 LRP8 LRRC49 LRRC8C LRRK2 LRRN3 LRSAM1 LSM5 LSS LTB LY75 LY9 LYN M6PR MAGEL2 MAGI3 MAN1A1 MAN2A1 MAN2A2 MAN2B1 MAN2B2 MANBA MANEA MANF MAP1A MAP2K1 MAP2K4 MAP4 MAP4K1 MAPK14 MAPKAPK2 MAPKAPK3 MAST4 MBNL1 MBP MCCC2 MCL1 MCOLN2 MCTP2 MDH1 MDM4 ME2 MECOM METAP1 METTL26 MFF MFGE8 MFN2 MFNG MFSD6 MFSD8 MGA MGAT1 MGAT2 MGAT3 MGAT4A MGAT5 MGRN1 MIB1 MICALL1 MIF MMP15 MMP25 MNMIP1 MPZL1 MRC2 MRPL35 MS4A1 MSN MTCL3 MTHFD1 MTMR14 MTMR4 MTPN MTUS2 MUC12 MUC19 MUC3A MUC4 MVP MYDGF MYH9 MYL6 MYO19 MYO1F MYO1G MYO9B MYOF MYORG NAA15 NAAA NANS NAP1L1 NAPG NBAS NBR1 NCAPG NCAPH NCOA4 NCOR2 NCSTN NDFIP1 NDFIP2 NDRG1 NDRG3 NDUFA12 NEDD4L NELL2 NEO1 NETO2 NEU1 NFAT5 NFKB2 NIBAN1 NIF3L1 NKG7 NME2 NMI NMT2 NOTCH1 NOTCH2 NPC1 NPTN NQO2 NRCAM NRDE2 NSFL1C NTRK2 NTRK3 NUCB1 NUCB2 NUDC NUDT15 NUDT5 NUP155 NUP210 NUP214 NUP93 NUP98 NUTF2 OAS2 OBSCN ODAD3 ODF2 OLA1 OPA1 OPA3 OPTN OR4M2 ORAI1 OSBP OSM OTUB1 OXSR1 P2RY10 P2RY8 P4HB PABPC1 PABPC4 PACSIN2 PAICS PALS1 PARK7 PARP14 PARP4 PARVG PCDH8 PCNA PCNX3 PCSK7 PDCD5 PDCD6IP PDGFRA PDIA3 PDIA4 PDIA6 PDLIM1 PDXK PEBP1 PECAM1 PELI2 PER1 PFN1 PGAM1 PGBD5 PGD PGK1 PHB2 PHEX PHLDA1 PHLDB1 PHPT1 PHTF2 PI4K2A PI4K2B PI4KB PIGS PIK3C3 PIK3R1 PIK3R4 PIM1 PKM PKN1 PLCD1 PLD3 PLEC PLEK PLEKHG5 PLEKHH1 PLIN2 PLIN3 PLOD1 PLOD3 PLXNA1 PMAIP1 PNP PNPLA8 POLR2A POLR2B POLR3C POR POU3F3 PPA1 PPAT PPIA PPID PPIE PPM1A PPM1B PPP1R9B PPP2CA PPP2R2A PPP2R2D PPP2R5D PRDX1 PRDX2 PRDX6 PREP PREX1 PRF1 PRKAB2 PRKACA PRKACB PRKAR1A PRKAR2A PRKCB PRKCH PRKX PRMT5 PRMT7 PRNP PRPF8 PRR11 PRRC2C PRRG4 PRXL2A PSMA1 PSMA4 PSMB10 PSMB2 PSMB7 PSMB8 PSMB9 PSMC1 PSMC2 PSMC3 PSMC4 PSMC5 PSMD10 PSMD11 PSMD2 PSMD4 PSMD8 PSMD9 PSME4 PTGDR2 PTGER2 PTGER4 PTGFRN PTPN23 PTPN6 PTPRA PTPRC PTPRCAP PTPRF PTPRJ PTPRK PTPRZ1 PVRIG PYM1 QNG1 QSOX1 QTRT1 RAB10 RAB11FIP1 RAB14 RAB1A RAB1B RAB21 RAB4A RAB4B RAB5A RAB5B RAB5C RAB7A RAB9A RABGAP1L RABGEF1 RAD23B RAD50 RAD51 RAE1 RAF1 RALA RALB RAN RANBP2 RANGAP1 RARS1 RASGRP1 RB1CC1 RBL2 RCBTB1 RCSD1 RDH10 RELT RETREG3 RFC1 RFC3 RFNG RGS19 RHBDF2 RHEB RHOG RIC1 RIDA RMND5A RNASE4 RNF114 RNF126 RNF13 RNF149 RNF167 RNF19A RNF19B RNF213 RP2 RPA2 RPAP3 RPL11 RPL13 RPL14 RPL17 RPL21 RPL24 RPL28 RPL29 RPL3 RPL30 RPL31 RPL35A RPL37 RPL38 RPL5 RPL7A RPL8 RPS10 RPS18 RPS19 RPS20 RPS21 RPS27A RPS3A RPS4X RPS9 RPSA RRAGA RRAS RRM2 RTN4R RUSC1 RWDD4 S100A10 S100A11 S100A4 S100A8 S100P S100Z S1PR1 S1PR4 SAAL1 SACM1L SAMD9 SAMM50 SAP130 SAPCD2 SBDS SBSN SCAMP2 SCAND1 SCARB2 SCO1 SCYL1 SDCBP SDHB SEC16A SEC24C SEL1L SELL SEMA3F SEMA4A SEMA4D SEMA7A SERBP1 SERF2 SERINC3 SERPINA12 SERPINA7 SERPINB1 SERPINB6 SERPINE2 SF3B6 SGMS1 SGTA SGTB SH2D1A SH3BGRL3 SH3BP1 SH3KBP1 SH3PXD2A SHC1 SHMT2 SHPRH SIRT1 SIT1 SLAMF1 SLAMF6 SLAMF7 SLC12A2 SLC12A4 SLC12A7 SLC12A9 SLC16A6 SLC19A1 SLC1A4 SLC26A4 SLC26A6 SLC27A2 SLC2A1 SLC2A3 SLC30A1 SLC30A6 SLC30A7 SLC35B2 SLC35E2B SLC35F3 SLC35F6 SLC37A3 SLC38A1 SLC38A2 SLC38A5 SLC3A2 SLC41A2 SLC43A3 SLC4A1 SLC4A2 SLC4A7 SLC71A1 SLC71A2 SLC7A5 SLC9A1 SLC9A6 SLC9A9 SMAP2 SMC2 SMC3 SMC4 SMOC1 SMPD1 SMURF1 SMYD2 SNAP23 SNAP29 SNX1 SNX27 SNX5 SNX8 SOCS1 SOD2 SORL1 SORT1 SOS1 SPAG1 SPAG9 SPARC SPATA2L SPG21 SPN SPOCK2 SPPL3 SPRY1 SQLE SQOR SQSTM1 SRC SRP54 SRSF2 SSTR3 ST3GAL1 ST6GAL1 ST6GALNAC6 ST8SIA4 STARD3 STAT1 STAT3 STAT4 STIL STIP1 STK10 STK38 STK4 STMN1 STOM STOML3 STT3B STUB1 STX12 STX16 STX6 STX7 STXBP2 STXBP3 SUN2 SUSD6 SV2A SYNCRIP SYNGR2 SYT11 SYTL1 TACC1 TALDO1 TAOK3 TAPBP TARBP1 TARS1 TAX1BP1 TBC1D10B TBC1D9B TBCK TC2N TCP11L1 TCTN3 TECPR1 TECPR2 TECR TEP1 TERF2IP TESC TEX38 TF TFG TFRC TGFB1 TGFBR3 TGS1 THEM6 THEMIS THEMIS2 TIAM1 TIMP1 TKT TLN1 TLR6 TM2D3 TM9SF2 TM9SF4 TMBIM6 TMC6 TMC8 TMED1 TMEM106C TMEM131 TMEM192 TMEM200A TMEM238 TMEM59 TMEM87A TMSB10 TMSB4X TMTC3 TMX1 TMX2 TNFAIP3 TNFRSF10B TNFRSF11A TNFRSF11B TNFRSF1A TNFRSF4 TNFRSF8 TNFSF10 TNFSF14 TNFSF9 TNIP1 TNK2 TOM1 TOM1L2 TOMM34 TOR1B TP53INP2 TPI1 TPM4 TPP1 TPP2 TRAF3 TRAPPC11 TRAPPC9 TRB TRIM26 TRIP10 TRIP6 TTC39B TTC7A TTC9C TTF2 TTN TTR TUBA1B TUT4 TWF2 TXN TXNDC15 TXNIP TXNRD1 U2SURP UBA1 UBA6 UBAC1 UBASH3A UBE2F UBIAD1 UBQLN1 UBQLN2 UBR1 UBR2 UBR4 UBTF UBXN1 UBXN4 UCHL1 UFC1 UGCG UGGT1 ULBP3 UMAD1 UNC13C UNC13D UPF1 UPF3B UPK3B UQCRB UROD USH2A USP13 USP25 USP7 USP8 UVRAG UXS1 VAMP7 VANGL1 VASP VAT1 VAV1 VCAM1 VCP VIM VIRMA VPS13C VPS18 VPS29 VPS33B VPS35 VPS36 VPS54 WDR1 WDR19 WDR44 WDR64 WDR77 WIPF1 WNK1 WNK3 WWP1 WWP2 XIRP2 XPR1 XYLT1 YBX1 YIPF3 YWHAB YWHAG YWHAH YWHAZ ZBTB35 ZBTB38 ZBTB43 ZC2HC1A ZC3H15 ZC3HAV1 ZDHHC18 ZDHHC20 ZDHHC5 ZFAND2B ZFHX4 ZFYVE26 ZMAT1 ZNF765 ZNF770 ZNRF3 ZP3 ZUP1 ZZEF1
Column: mmc7.xlsx-HLA-II_TIL3-Gene_names
Caption: Supplementary Table 7

Paper: PMC8724627 (part 2 of 5)
